Paper: PMC8847242
Source: Rummagene, which extracts columns of genes from supplementary tables. Genes are given as human symbols even where the study used another organism, and not in the table's order.

Column: 418_2021_2053_MOESM3_ESM.xlsx-promoters-Unnamed_1
Caption: Supplementary file3 (XLSX 41 KB)
Genes (35): AIRE BCL6 CSRNP1 CTCF DDIT3 DLX3 FOXH1 GATA3 GCM1 GFI1 HIC1 HLTF HMGA1 HNF1A HNF4A HOXB9 KLF7 LEF1 LMX1A MAZ NANOG NF1 NFAT5 NKRF PAX6 POU6F1 PRDM16 RFX4 SP1 SPI1 STAT3 TP53 YBX1 ZBED4 ZBTB14

Column: 418_2021_2053_MOESM3_ESM.xlsx-promoters-Unnamed_2
Caption: Supplementary file3 (XLSX 41 KB)
Genes (19): ATF6 FOXL1 FOXQ1 HIF1A HOXB8 INSM1 KLF3 KLF4 LHX6 MEIS1 MYOD1 NEUROD1 NFIB PIAS2 PLAG1 PREB SMAD3 SPZ1 ZBTB7A

Column: 418_2021_2053_MOESM3_ESM.xlsx-promoters-Unnamed_3
Caption: Supplementary file3 (XLSX 41 KB)
Genes (31): BSX DEAF1 DLX1 E2F1 E2F4 EN1 GATA1 GSX1 GSX2 HHEX HMX3 HOXC13 HOXC4 HSF2 IRF2 JUN JUNB KCNIP3 KLF1 LHX3 LRRFIP1 MYBL1 PAX3 PPARG PRDM1 SOAT1 SRF STAT5A ZNF300 ZNF384 ZNF444

Column: 418_2021_2053_MOESM3_ESM.xlsx-promoters-Unnamed_4
Caption: Supplementary file3 (XLSX 41 KB)
Genes (14): AGXT HDGF NACA OTX2 RREB1 SNAI3 SOX5 TCF3 WT1 YY1 ZEB1 ZNF239 ZNF263 ZNF660

Column: 418_2021_2053_MOESM3_ESM.xlsx-promoters-Unnamed_5
Caption: Supplementary file3 (XLSX 41 KB)
Genes (33): CDX2 CRX DMP1 ERG ESRRA ETV1 GATA2 GFI1B GRHL2 HBP1 HNF4G HOXA3 ISL2 JARID2 KLF15 MECOM MYT1 MZF1 ONECUT1 ONECUT2 POU3F2 PRDM14 RFX1 RFX5 SATB1 SF1 SIX1 SOX21 SOX7 SRY TEAD4 TP63 ZBTB3

Column: 418_2021_2053_MOESM3_ESM.xlsx-promoters-Unnamed_6
Caption: Supplementary file3 (XLSX 41 KB)
Genes (21): CDX1 E2F3 EBF1 EGR1 HOXA5 HOXC9 HSF1 KLF6 MAFA PATZ1 PRDM15 PROP1 RARG STAT1 STAT6 TCF7L1 TLX1 ZFHX3 ZFX ZIC2 ZIC3

Column: 418_2021_2053_MOESM3_ESM.xlsx-promoters-Unnamed_7
Caption: Supplementary file3 (XLSX 41 KB)
Genes (14): EGR2 ELK1 FOXN1 GLIS2 HOXD13 KLF13 KLF2 RUNX1 SALL1 SALL2 SIX2 ZBTB7B ZNF354C ZNF750

Column: 418_2021_2053_MOESM3_ESM.xlsx-promoters-Unnamed_8
Caption: Supplementary file3 (XLSX 41 KB)
Genes (20): APEH BCL11A DLX5 FOXP1 GLI3 IRF9 LBX2 MSX2 MYT1L PAX4 PBX1 PRDM5 RAX REPIN1 SNAI1 SOX10 SP4 XBP1 ZKSCAN3 ZNF652

Column: 418_2021_2053_MOESM3_ESM.xlsx-promoters-Unnamed_9
Caption: Supplementary file3 (XLSX 41 KB)
Genes (13): BARX2 ETS2 FOXF2 GRHL3 HOXB3 HOXD10 PDX1 POU3F4 RBPJ RUNX2 SOX4 TCF12 THRA

Column: 418_2021_2053_MOESM3_ESM.xlsx-promoters-Unnamed_10
Caption: Supplementary file3 (XLSX 41 KB)
Genes (40): ASCL1 BACH2 BATF BHLHA15 BPTF CCDC6 CEBPB DBP DUX4 FOXA2 GBX1 GC HLF HMX2 HOXB7 HOXC8 IRF3 MEOX1 MSX1 NFIL3 NOBOX NR2C2 NR5A2 OVOL1 PAX7 PHOX2A POU3F3 SCX SOX3 SOX6 SOX9 SPIB TCF15 TEF ZBTB16 ZFP41 ZNF202 ZNF217 ZNF282 ZNF771

Column: 418_2021_2053_MOESM3_ESM.xlsx-promoters-Unnamed_11
Caption: Supplementary file3 (XLSX 41 KB)
Genes (13): ARID5A CEBPE DMRT2 EOMES FOXA1 HOXC9 ISL1 LMX1B NFE2 RFX6 RXRA USF1 ZNF143

Column: 418_2021_2053_MOESM3_ESM.xlsx-promoters-Unnamed_12
Caption: Supplementary file3 (XLSX 41 KB)
Genes (28): ATF7 CTCFL DMRT1 EGR3 ETV4 FLI1 GSC GTF3A GZF1 HAS1 HINFP HOMEZ LHX2 LHX4 LHX8 MESP1 MYBL2 MYF5 NME1 NRF1 NRL OLIG2 PAX2 PEG3 TCF21 THAP11 ZIC1 ZNF219

Column: 418_2021_2053_MOESM3_ESM.xlsx-promoters-Unnamed_13
Caption: Supplementary file3 (XLSX 41 KB)
Genes (35): BARHL2 BARX1 CEBPA DLX2 DMRT3 E2F7 EMX2 ESR2 ETV4 FOSL2 GATA4 GLIS3 HOXA10 HOXA9 HOXB13 HOXB4 HOXC10 HOXD8 ISX KLF10 MIXL1 NFE2L1 OSR1 PAX8 PLAGL1 POU6F2 RORA SALL4 SMAD4 SOX1 SOX17 SOX8 VSX1 ZNF140 ZNF704

Column: 418_2021_2053_MOESM3_ESM.xlsx-promoters-Unnamed_14
Caption: Supplementary file3 (XLSX 41 KB)
Genes (33): ATF1 BACH1 CREB1 EVX2 FOXO1 GBX2 GLI1 HIVEP1 IKZF5 IRX5 MEF2A MTF1 MYF6 MYRF NR2F2 NR6A1 PAX2 PAX9 PBX3 SIX3 SNAI2 SP2 SPDEF STAT5B THAP1 USP7 ZBTB6 ZIC3 ZNF276 ZNF350 ZNF589 ZNF628 ZSCAN10

Column: 418_2021_2053_MOESM3_ESM.xlsx-promoters-Unnamed_15
Caption: Supplementary file3 (XLSX 41 KB)
Genes (36): ASCL2 BHLHE40 CREB1 E2F2 ELF2 EN2 FOXJ1 GRHL1 HOXA2 HOXA9 HOXC5 HOXD3 HPF1 IKZF1 IRF4 IRF7 KLF12 MAFB MAFK MEIS1 NFE2L2 NR4A1 POU2F3 PRDM1 PRDM4 RFX3 SHOX2 SOX12 TGIF2LX ZBED1 ZBTB7A ZEB1 ZNF345 ZNF35 ZSCAN16 ZSCAN9

Column: 418_2021_2053_MOESM3_ESM.xlsx-introns-Unnamed_1
Caption: Supplementary file3 (XLSX 41 KB)
Genes (185): AIRE APEH ARID5A ATOH1 BARHL1 BCL6 BHLHE40 BHLHE41 BNC1 BSX CARF CCDC6 CDX1 CDX2 CREB1 CRX CSRNP1 CTCF DBP DDIT3 DLX3 DMP1 DMRT3 DUX4 E2F3 E2F7 EBF1 EGR1 EGR2 ELK1 ESRRA ETV1 ETV4 FOSL1 FOXA2 FOXH1 FOXL1 FOXN1 FOXO1 GATA1 GATA3 GBX1 GCM1 GFI1 GLIS2 GLIS3 GRHL2 HAS1 HBP1 HIC1 HINFP HLTF HMGA1 HMX2 HMX3 HNF1A HNF1B HOMEZ HOXA3 HOXB4 HOXC13 HOXC8 HOXC9 HOXD10 HSF1 HSF2 IKZF1 INSM1 IRF2 IRF4 ISL1 ISL2 JARID2 JUN JUNB KCNIP3 KLF1 KLF12 KLF13 KLF15 KLF2 KLF3 KLF4 KLF6 KLF7 LBX2 LEF1 LHX2 LHX4 LRRFIP1 MAZ MECOM MEIS1 MIXL1 MSX2 MYBL1 MYOD1 MYRF MYT1 MZF1 NACA NANOG NF1 NFAT5 NME1 NPRL3 NR5A2 NRL ONECUT1 OVOL1 PAX3 PAX4 PAX5 PAX6 PBX3 PDX1 PIAS2 PLAG1 PLAGL1 POU3F2 POU3F4 POU6F1 PPARG PRDM1 PRDM14 PRDM16 PROP1 RAX RBPJ REPIN1 RORA RREB1 RUNX1 SALL1 SALL2 SATB1 SF1 SIX2 SMAD3 SMAD4 SOX1 SOX5 SOX7 SOX9 SP1 SP2 SP4 SPDEF SPI1 SPZ1 SRF SRY STAT3 STAT5A STAT5B TCF15 TEF THRB TLX1 TP53 VAX2 WT1 YBX1 YY1 YY2 ZBED4 ZBTB14 ZBTB16 ZBTB3 ZBTB7A ZFHX3 ZFP57 ZFX ZIC2 ZIC3 ZKSCAN3 ZNF217 ZNF219 ZNF239 ZNF263 ZNF300 ZNF35 ZNF354C ZNF384 ZSCAN10

Column: 418_2021_2053_MOESM3_ESM.xlsx-introns-Unnamed_2
Caption: Supplementary file3 (XLSX 41 KB)
Genes (5): CEBPB GSX1 GSX2 NRF1 OTX2

Column: 418_2021_2053_MOESM3_ESM.xlsx-introns-Unnamed_3
Caption: Supplementary file3 (XLSX 41 KB)
Genes (31): BMAL1 CEBPA DLX2 DLX4 E2F4 E4F1 ESRRB EVX1 GC GRHL1 GRHL3 GTF3A HOXB3 HOXB5 HOXC9 LHX9 NOBOX NR2F6 OLIG2 ONECUT2 PATZ1 POU2F3 POU6F2 REST RFX4 RUNX3 SIX3 SOX15 USP7 ZNF282 ZNF589

Column: 418_2021_2053_MOESM3_ESM.xlsx-introns-Unnamed_4
Caption: Supplementary file3 (XLSX 41 KB)
Genes (16): ASCL1 BACH2 ETS2 FOXI1 GABPA GATA2 GLI3 HDGF HES1 HOXD1 LMX1B PRRX1 RFX1 SCRT2 SOX2 TCF12

Column: 418_2021_2053_MOESM3_ESM.xlsx-introns-Unnamed_5
Caption: Supplementary file3 (XLSX 41 KB)
Genes (76): AGXT ATF6 BARX1 BARX2 BATF BPTF CEBPD CEBPE CEBPG DLX1 ELF5 EN1 EOMES ERG ETV4 EVX2 FOXA1 FOXJ1 FOXP1 FOXQ1 GATA4 GBX2 GFI1B GLI1 HELT HHEX HIF1A HNF4A HOXA4 HOXB6 HOXB8 HOXB9 HOXC10 HOXD13 HOXD8 IKZF5 IRF1 IRF3 IRF7 IRX5 KLF10 LHX3 LMX1A MAFB MAFF MAFK MEIS1 MNT MYCN NFE2 NFIL3 NR6A1 PAX7 PAX8 PEG3 PREB RARG RFX5 SCX SIX3 SOX21 SOX3 SOX4 SOX6 STAT1 STAT6 TBX20 TCF3 THAP1 VAX1 XBP1 ZBTB6 ZBTB7A ZBTB7B ZEB1 ZNF143

Column: 418_2021_2053_MOESM3_ESM.xlsx-introns-Unnamed_6
Caption: Supplementary file3 (XLSX 41 KB)
Genes (8): CREB3L2 EGR3 HESX1 NFATC1 PDX1 SOX10 ZBED1 ZIC3

Column: 418_2021_2053_MOESM3_ESM.xlsx-introns-Unnamed_8
Caption: Supplementary file3 (XLSX 41 KB)
Genes (8): DEAF1 ESR2 GMEB2 HOXA5 HOXB7 NEUROD1 RFX3 TCF21

Column: 418_2021_2053_MOESM3_ESM.xlsx-introns-Unnamed_10
Caption: Supplementary file3 (XLSX 41 KB)
Genes (51): ALX3 ALX4 ARID5B BHLHA15 CEBPA DLX5 DMRT1 DMRT2 EMX2 EN2 ESX1 FOXC1 FOXF2 FOXP2 HLF HOXA10 HOXA13 HOXA9 HOXB4 HOXC4 HOXC6 HOXD3 IRF9 IRX3 IRX6 ISX LHX1 LHX6 MAFA MEF2A MEOX1 MGA MTF1 MYF5 MYF6 NFE2L1 NKX3-2 OSR1 OTX1 PAX2 RUNX2 SIX1 SLC7A1 SOX30 SPIB SPIC TCF7 TCF7L1 THRA TLX2 TP63

Column: 418_2021_2053_MOESM3_ESM.xlsx-introns-Unnamed_11
Caption: Supplementary file3 (XLSX 41 KB)
Genes (17): ARNT BACH1 BHLHE40 E2F1 FOSL2 FOXO3 LHX8 MAX NFIB NR2F2 OSR2 RXRA SHOX2 SOX12 SOX13 TBX5 TEAD4

Column: 418_2021_2053_MOESM3_ESM.xlsx-introns-Unnamed_12
Caption: Supplementary file3 (XLSX 41 KB)
Genes (15): ELF2 ESRRG FLII GLIS1 MNX1 PAX9 PPARA PPARG PRDM4 PRDM5 PRRX2 RARA ZNF143 ZNF202 ZNF628

Column: 418_2021_2053_MOESM3_ESM.xlsx-introns-Unnamed_13
Caption: Supplementary file3 (XLSX 41 KB)
Genes (17): BATF3 DMBX1 DMRTA1 E2F6 ETS1 HES7 HIVEP1 HMX1 HOXA1 HOXA2 IRX2 JDP2 PBX1 PKNOX2 PROX1 SOX18 TWIST1

Column: 418_2021_2053_MOESM3_ESM.xlsx-introns-Unnamed_14
Caption: Supplementary file3 (XLSX 41 KB)
Genes (47): BCL11A ELF3 HOXC5 HOXC9 IKZF3 KLF5 NKRF NR4A1 PATZ1 PRDM15 RFX6 SALL4 SNAI1 SNAI2 SNAI3 TBX21 VEZF1 ZBTB14 ZBTB18 ZBTB24 ZBTB38 ZBTB48 ZFP41 ZFP64 ZNF134 ZNF16 ZNF213 ZNF276 ZNF281 ZNF32 ZNF322 ZNF350 ZNF354A ZNF37A ZNF384 ZNF396 ZNF436 ZNF444 ZNF449 ZNF660 ZNF692 ZNF704 ZNF708 ZNF750 ZNF76 ZNF768 ZNF85

Column: 418_2021_2053_MOESM3_ESM.xlsx-introns-Unnamed_15
Caption: Supplementary file3 (XLSX 41 KB)
Genes (29): AHR ASCL1 ASCL2 CUX2 EGR4 ELF1 ETV3 FOXD3 FOXK2 GATA5 GSC HOXA6 HOXC12 LHX5 MSX1 MYT1L NR2C2 OTP PAX2 RFX2 SIX4 SOX14 SOX8 SPDEF TBX6 TGIF2LX VSX1 ZEB1 ZNF350
